Paper: PMC11674266
Source: Rummagene, which extracts columns of genes from supplementary tables. Genes are given as human symbols even where the study used another organism, and not in the table's order.

Column: cells-13-02058.nxml-Table_1-Chemokine_System
Genes (48): ACKR1, ACKR2, ACKR3, ACKR4, CCL1, CCL11, CCL13, CCL14, CCL15, CCL16, CCL17, CCL18, CCL19, CCL2, CCL20, CCL21, CCL22, CCL23, CCL24, CCL25, CCL26, CCL27, CCL28, CCL3, CCL4, CCL5, CCL7, CCL8, CCRL2, CX3CL1, CXCL1, CXCL10, CXCL11, CXCL12, CXCL13, CXCL14, CXCL16, CXCL17, CXCL2, CXCL3, CXCL5, CXCL6, CXCL8, CXCL9, PF4, PPBP, XCL1, XCL2

Column: cells-13-02058.nxml-Table_2-Tissue
Genes (65): ACKR1, ACKR2, ACKR3, ACKR4, CCL1, CCL11, CCL13, CCL14, CCL15, CCL16, CCL17, CCL18, CCL19, CCL2, CCL20, CCL21, CCL22, CCL23, CCL24, CCL25, CCL26, CCL27, CCL28, CCL3, CCL4, CCL5, CCL7, CCL8, CCR1, CCR10, CCR2, CCR3, CCR4, CCR5, CCR6, CCR7, CCR8, CCR9, CX3CL1, CX3CR1, CXCL1, CXCL10, CXCL11, CXCL12, CXCL13, CXCL14, CXCL16, CXCL17, CXCL2, CXCL3, CXCL5, CXCL6, CXCL8, CXCL9, CXCR1, CXCR2, CXCR3, CXCR4, CXCR5, CXCR6, PF4, PPBP, XCL1, XCL2, XCR1
